Paper: PMC9162919
Source: Rummagene, which extracts columns of genes from supplementary tables. Genes are given as human symbols even where the study used another organism, and not in the table's order.

Column: 41375_2022_1557_MOESM3_ESM.xlsx-S1_differentially_expr_genes-Unnamed_0
Caption: Supplemental Tables S1–S4
Genes (394): ABCA4 ABCA9 ACTC1 ADAD2 ADAMTSL1 ADCY1 ADGRB2 ADGRF1 ADGRL3 ADM2 ADPRHL1 ADRA2A AFAP1L1 AFAP1L2 AIF1L AKNAD1 AMBN ANKRD63 ANO2 APOLD1 ARHGAP29 ARHGEF17 ARPP21 ARSL ARTN ASB13 ASS1 ATP6V1G3 B4GALNT4 BCL6B BDKRB2 BEND7 BEST3 BHLHE22 BHLHE23 BICC1 BMP2 BMPR1B BTNL9 C18orf63 C19orf81 C1QTNF1 C3orf52 C3orf70 CA7 CA8 CACNA2D1 CACNA2D3 CALHM5 CAPN11 CASP12 CBLC CCDC85A CCL17 CCNA1 CD9 CD99 CDH13 CDH4 CDH5 CDH6 CDH7 CDS1 CDX2 CEACAM6 CERCAM CH25H CHRNA1 CHRNA3 CHST6 CIROZ CLEC11A CLEC14A CLSTN2 COL26A1 COL4A1 COL6A3 COLEC12 CORO2B CPAMD8 CPM CPN2 CPT1C CRACDL CREB3L1 CREB3L3 CRLF2 CSMD1 CSPG4 CXCL12 CYGB DAZL DCHS2 DCN DDIT4L DIPK1C DLGAP2 DLL3 DMRTA1 DOC2A DOCK1 DPF3 DPPA4 DTNA DUSP26 DYDC2 ECM1 ECM2 EFEMP1 ELFN1 EMP2 ENAM ENOX1 ENPEP EPHA2 EPX EVA1A EVPL F2RL3 FABP6 FAM149A FCGR2C FERMT1 FGF16 FGF6 FHL1 FJX1 FLT4 FOXD1 FOXF2 FRAS1 FRZB FST FXYD6 GABBR2 GADL1 GATA4 GCSAM GDPD4 GFRA1 GFY GGT5 GHR GHRHR GLI2 GLRA3 GLRB GPC6 GPIHBP1 GPR12 GPR17 GPR176 GPR78 GRB14 GRB7 GREM1 GRIN1 GRIP1 GTSF1 HBG1 HCAR1 HEYL HIPK4 HMGA2 HMHB1 HMX2 HMX3 HSPG2 HTRA3 IGFBP7 IGLL1 IGSF3 IL12B INHA INSM2 INSYN2A ITGA8 IZUMO1 JCHAIN JPH2 KCNE5 KCNJ16 KHDRBS3 KIAA1549 KIAA1549L KIF12 KIF17 KIF6 KLF8 KLHDC7A KLHL29 KLK2 KREMEN2 KSR2 LAMB2 LDB3 LGI2 LIMCH1 LONRF2 LPAR3 LPO LRATD1 LRRC14B LRRC15 LRRC26 LRRC4C LRRN1 LY6H MAS1 MAT1A MATN3 MB MCAM MDFI MDGA1 MEGF11 MFAP5 MID2 MISP MLIP MME MMP7 MN1 MOXD1 MRAP2 MUC4 MYL3 MYO5B MYO7A MYT1L NAT16 NCKAP5 NDST3 NEBL NELL1 NFATC4 NGFR NHERF2 NINL NKAIN1 NKAIN4 NKX6-1 NLGN4X NLGN4Y NOS2 NOTCH3 NOX5 NPAS3 NPNT NPR3 NPTX2 NR2F1 NRP1 NTN1 NTN3 NTRK3 NTSR1 NUDT10 NYNRIN OLAH OPN4 OR5A2 OR6J1 OR7A5 OR7C1 PALD1 PALM PALM2AKAP2 PARD3B PARD6G PAX6 PCDH18 PDGFC PHACTR3 PHLDA1 PKP3 PLA2R1 PLCB4 PLD5 PLVAP PON3 PPP1R14C PPP2R2C PRDM6 PREX2 PRG3 PRKCG PRKD1 PRKG1 PROM1 PRR15 PRR23E PRX PTH1R PTH2 PTPN3 PTPRG PYGO1 RAB34 RANBP17 RASGRF2 RASIP1 RASSF10 RBM24 RCAN1 RFX8 RGPD2 RGS7 RIMS1 RNF150 ROBO4 RP1 RPS4Y2 S100A16 SCAND3 SCN2A SCN4A SCN7A SEMA5B SERTAD4 SH3GL3 SHANK1 SLC12A1 SLC16A9 SLC22A11 SLC2A5 SLC2A7 SLC35F1 SLC44A3 SLC4A8 SLCO2B1 SLITRK4 SMTNL2 SNCB SORBS2 SORCS3 SP8 SPAAR SPON1 SPSB4 SRRM3 ST8SIA6 STAB1 STC2 STUM STXBP5L SYDE1 SYNDIG1 SYNPO SYT4 TACC2 TCERG1L TEAD1 TEAD4 TENM4 TFAP2A THSD7A TIFAB TINAGL1 TM4SF1 TMEM100 TMEM158 TMEM163 TMEM200C TMEM210 TMPRSS15 TP73 TPD52L1 TRH TRPM8 TSPAN15 TSPYL5 TTLL6 UCHL1 UGT3A2 UNC13B UNC5C UNC5D USP6 UTF1 VGLL3 VIPR2 VWA1 VWA2 VWA5B2 WNT9A XG XKR4 ZNF208 ZNF532 ZNF556 ZNF560 ZNF578 ZNF98

Column: 41375_2022_1557_MOESM3_ESM.xlsx-S2_ANOVA_LASSO_genesGENES_x0009_ANOVA-GENES
Caption: Supplemental Tables S1–S4
Genes (247): ABHD8 ACAA2 ACVR1C ADA ADCY1 ADGRB2 ADGRL3 ADPRHL1 ALDH1A1 AMIGO2 ANGPT1 ANK3 AOAH APOLD1 ARFGEF3 BEND7 BIVM BMP6 C3orf70 CA8 CABLES1 CACHD1 CACNA2D1 CACNA2D3 CALCRL CAPN2 CAPN8 CCNJ CD9 CDH4 CDH7 CDS1 CDX2 CELSR2 CEP85L CERCAM CERS4 CHRNA3 CLEC4M CNKSR3 COL24A1 CRTC3 CSNK1G3 CYP2J2 DAPK1 DCTD DDAH2 DMRTA1 DMXL2 DPF3 EDN3 EML5 ENOX1 EPHA4 ETS1 ETV2 F2R F2RL3 FAM110B FAM149A FAM171B FAM184A FAT3 FAT4 FCGR2B FCGR2C FCRL1 FHL1 FRAS1 FRZB FST FSTL4 GCNT3 GCSAM GDPD5 GOLGA8A GPRIN1 GRID2IP GRIP1 GXYLT1 H3-3A HES1 HMCN1 HMGA2 HOOK1 HOOK2 HOPX HOXA10 HOXA9 HYLS1 IGF1R IGF2BP2 IGLL1 IL18 INHA INPP4B INSM2 ITGAV ITPKB JAM3 KCNK3 KHDRBS2 KIAA1549 KIAA1549L KLHL29 L3MBTL3 LAT2 LIMCH1 LINGO2 LRP12 LRP2BP LRRC4 LRRC4C LRRN1 LSR MAN2A2 MAP7D3 MAST4 MDGA1 MECOM MED12L MEGF11 MEIS1 MID2 MISP MOXD1 MPPED2 MRAP2 MVB12B MYO5B NAALADL2 NBL1 NCAM2 NCKAP1 NDST3 NEBL NEK4 NEXMIF NHERF1 NKX6-1 NOL4L NPAS3 NPNT NPR3 NR2F6 NR6A1 NRG1 NSUN7 NTN3 NTRK3 OBSL1 OPRK1 OVCH2 PALD1 PALM PARD3B PCDH17 PCSK5 PDE3A PDGFC PDLIM5 PDZD2 PERP PHACTR2 PKIG PLA2R1 PLAG1 PLCB4 PLD5 PLXDC1 PLXNA2 PLXNA4 PLXNC1 PNMA1 PPM1K PPM1L PPP1R14C PPP1R15B PREX2 PRKD1 PRKG1 PRL PTK7 PYGO1 RAB27B RAB34 RANBP17 RASGRF2 RASSF8 RBM24 RCAN1 RIC8B RNF125 RNF150 RNF217 RNF220 ROGDI SATB1 SEMA4C SESN3 SETBP1 SEZ6L SHE SHROOM4 SLA2 SLC16A9 SLC38A6 SLC41A1 SLC4A4 SLC4A8 SLITRK4 SNX25 SPON1 ST8SIA6 STOML3 STUM SYTL4 TBC1D1 TBC1D16 TCFL5 TDRD10 TEX9 TFPI THSD7A TINAGL1 TMEM163 TPD52L1 TRIM45 TSPAN6 TTC39B TTC7A TUSC3 UCHL1 VWA5A WDR17 WDR41 WNK1 XKR4 ZC3H12C ZCCHC2 ZNF208 ZNF521 ZNF532 ZNF560 ZNF578 ZNF831 ZSWIM6

Column: 41375_2022_1557_MOESM3_ESM.xlsx-S3_diff_expr_cancer_genes-Gene_Symbol
Caption: Supplemental Tables S1–S4
Genes (14): CBLC CDX2 CREB3L1 CRLF2 FLT4 HMGA2 KIAA1549 KLK2 MN1 MUC4 NTRK3 PREX2 RGS7 USP6

Column: 41375_2022_1557_MOESM3_ESM.xlsx-S4_SNV-InDel-Gene; 41375_2022_1557_MOESM3_ESM.xlsx-S4_SNV-InDel-SYMBOL; 41375_2022_1557_MOESM3_ESM.xlsx-S4_SNV-InDel-HGNC_ID
Caption: Supplemental Tables S1–S4
Genes (31): AFF3 ARID1A ASXL1 CCNG2 CD79A CHD2 CLTCL1 CNOT3 COL11A1 CRLF2 CXCR4 DSCAML1 FAF1 FLNC FLT4 KMT2A KRAS LATS2 MYC NBEA NOTCH1 NRAS PTPN11 RYR1 SDK1 TRIM33 WNK2 WWTR1 XPO1 ZFHX3 ZMYM2
